Paper: PMC9934470
Gene lists read by software from the paper's tables and supplementary files (Rummagene). Names were converted to human gene symbols, whatever the organism studied; row order is not kept.

Column: mmc1.docx-0-Gene
Genes (5): TBR1, MAP2, GAPDH, PAX6, SLC32A1

Column: mmc1.docx-1-Gene
Genes (5): FOXG1, SOX17, GAPDH, POU5F1, SOX1
